Source: Rummagene, which extracts columns of genes from supplementary tables. Genes are given as human symbols even where the study used another organism, and not in the table's order.

Genes (2326): AAAS, AARS1, AARS2, AASDHPPT, ABAT, ABCE1, ABCF1, ABHD10, ABHD11, ABHD14A-ACY1, ABHD14B, ABI1, ABLIM1, ABR, ABRACL, ABRAXAS2, ACAA2, ACAD8, ACAD9, ACADM, ACADS, ACADSB, ACADVL, ACAP1, ACAP2, ACAT1, ACAT2, ACBD3, ACIN1, ACLY, ACO1, ACO2, ACOT13, ACOT9, ACP1, ACSF2, ACSF3, ACSL1, ACSS1, ACTB, ACTG1, ACTL6A, ACTN1, ACTN4, ACTR1A, ACTR1B, ACTR2, ACTR3, ACTR5, ACYP1, ACYP2, ADA, ADAR, ADD1, ADD3, ADH5, ADK, ADNP, ADPGK, ADPRH, ADPRS, ADRM1, ADSL, ADSS2, AFG2A, AFG3L2, AGFG1, AGK, AGL, AGO1, AHCY, AHNAK, AHSA1, AIDA, AIFM1, AIMP1, AIMP2, AIP, AK1, AK2, AK3, AKAP12, AKAP13, AKAP8L, AKR1A1, AKR1B1, AKR7A2, ALAD, ALDH16A1, ALDH18A1, ALDH1B1, ALDH2, ALDH4A1, ALDH5A1, ALDH6A1, ALDH9A1, ALDOA, ALDOC, ALOX5, ALYREF, AMDHD2, AMPD3, ANKFY1, ANKRD13A, ANKRD44, ANP32A, ANP32B, ANP32E, ANXA1, ANXA11, ANXA4, ANXA5, ANXA6, ANXA7, AP1B1, AP1G1, AP1G2, AP1M1, AP2A1, AP2A2, AP2B1, AP3B1, AP3M1, APAF1, APBB1IP, APEH, APEX1, API5, APMAP, APOBEC3C, APOBEC3G, APOO, APPL1, APRT, AQR, ARAP1, ARB2A, ARCN1, ARF1, ARF4, ARF6, ARFGAP1, ARFGAP2, ARFGEF2, ARFIP1, ARGLU1, ARHGAP1, ARHGAP17, ARHGAP24, ARHGAP25, ARHGAP4, ARHGAP45, ARHGDIA, ARHGDIB, ARHGEF1, ARHGEF2, ARHGEF7, ARID1A, ARID1B, ARIH1, ARL1, ARL3, ARL6IP5, ARL8B, ARPC1B, ARPC2, ARPC3, ARPC5, ARPC5L, ASAH1, ASH2L, ASL, ASMTL, ASNS, ATAD3A, ATIC, ATL3, ATM, ATOX1, ATP2A3, ATP2B4, ATP5F1A, ATP5F1B, ATP5F1C, ATP5F1D, ATP5IF1, ATP5ME, ATP5MG, ATP5MK, ATP5PB, ATP5PD, ATP5PF, ATP5PO, ATP6V0D1, ATP6V1A, ATP6V1B2, ATP6V1C1, ATP6V1E1, ATP6V1G1, ATP6V1H, ATPAF2, ATRX, ATXN10, ATXN2L, B2M, BABAM1, BABAM2, BAG1, BAG5, BANF1, BANP, BASP1, BAX, BCAP31, BCAS2, BCAT1, BCAT2, BCCIP, BCKDHA, BCKDHB, BCL2L13, BCL7C, BCLAF1, BDH1, BDH2, BICD2, BIN1, BIN2, BKGD, BLMH, BLNK, BLOC1S1, BLOC1S6, BLVRA, BLVRB, BMS1, BOD1L1, BOLA3, BOP1, BPNT1, BRCC3, BRD4, BRD8, BRK1, BROX, BTAF1, BTF3, BTF3L4, BTK, BUB3, BUD31, BYSL, BZW1, C11orf68, C1QBP, C8orf82, CAB39, CACYBP, CAD, CALR, CALU, CAMK1D, CAMK2D, CAND1, CANX, CAP1, CAPG, CAPN1, CAPN2, CAPNS1, CAPRIN1, CAPZA1, CAPZA2, CAPZB, CARD11, CARM1, CARS1, CASP1, CASP8, CAST, CAT, CBFB, CBR1, CBR4, CBX1, CBX3, CBX5, CCAR1, CCAR2, CCDC22, CCDC6, CCDC88A, CCNK, CCS, CCT2, CCT3, CCT4, CCT5, CCT6A, CCT7, CCT8, CD180, CD2AP, CD2BP2, CD37, CD44, CD47, CD74, CDC37, CDC40, CDC42, CDC5L, CDC73, CDK11A, CDK14, CDK5RAP3, CDKN1B, CDKN2AIP, CDV3, CELF1, CELF2, CETN2, CETN3, CFL1, CGGBP1, CHAMP1, CHCHD3, CHD4, CHDH, CHERP, CHKB, CHMP1A, CHMP1B, CHMP4B, CHMP7, CHORDC1, CIAO1, CIAPIN1, CIRBP, CISD1, CKAP4, CLIC1, CLIC4, CLINT1, CLNS1A, CLPP, CLTA, CLTB, CLTC, CLYBL, CMAS, CMPK1, CMTR1, CNDP2, CNN2, CNOT1, CNOT2, CNOT9, CNP, CNPY2, CNPY3, COASY, COBLL1, COMMD10, COMMD2, COMMD9, COMT, COPA, COPB1, COPB2, COPE, COPG1, COPG2, COPS2, COPS3, COPS4, COPS5, COPS6, COPS7B, COPS8, COPZ1, COQ5, COQ6, COQ7, COQ8A, COQ9, CORO1A, CORO1B, CORO1C, CORO7-PAM16, COTL1, COX4I1, COX5A, COX5B, COX6B1, COX7A2, COX7A2L, COX7C, COXFA4, CPNE1, CPNE3, CPOX, CPPED1, CPSF1, CPSF2, CPSF3, CPSF4, CPSF6, CPSF7, CPT1A, CPT2, CRAT, CREB1, CREBBP, CRIP1, CRKL, CRLF3, CRTC2, CRYM, CRYZ, CRYZL1, CS, CSDE1, CSE1L, CSK, CSNK2A2, CSTB, CSTF1, CSTF2, CSTF2T, CSTF3, CTBP1, CTNNBL1, CTPS1, CTPS2, CTR9, CTSC, CTSD, CTSH, CTSS, CTSZ, CUL2, CUL3, CUL4B, CUL5, CUTA, CUTC, CWC15, CWC22, CWF19L1, CXXC1, CYB5B, CYB5R3, CYBB, CYC1, CYCS, CYFIP2, CYRIB, CZIB, DAP3, DARS1, DARS2, DAXX, DAZAP1, DBI, DBNL, DBT, DCAF7, DCK, DCP1A, DCPS, DCTN2, DCUN1D1, DCUN1D5, DCXR, DDAH2, DDB1, DDI2, DDOST, DDX1, DDX17, DDX19B, DDX21, DDX23, DDX27, DDX39A, DDX39B, DDX3X, DDX41, DDX42, DDX46, DDX5, DDX6, DECR1, DEF6, DEK, DERA, DFFA, DGKA, DGLUCY, DGUOK, DHRS4, DHTKD1, DHX15, DHX38, DHX9, DIABLO, DIAPH1, DIAPH2, DKC1, DLAT, DLD, DLGAP4, DLST, DMXL1, DNAJA1, DNAJA2, DNAJA3, DNAJB1, DNAJB11, DNAJB2, DNAJC10, DNAJC13, DNAJC7, DNAJC8, DNAJC9, DNM1L, DNM2, DNMBP, DNPEP, DNPH1, DOCK10, DOCK11, DOCK2, DOCK8, DOK2, DPF2, DPM1, DPP3, DPP7, DPP9, DPY30, DPYSL2, DR1, DRAP1, DSN1, DSTN, DTD1, DTNBP1, DTYMK, DUSP12, DUT, DYNC1H1, DYNC1I2, DYNC1LI1, DYNLL2, DYNLRB1, EARS2, ECH1, ECHDC1, ECHS1, ECI2, EDC4, EDF1, EEA1, EED, EEF1B2, EEF1D, EEF1G, EEF2, EFHD2, EFTUD2, EHD1, EHD3, EHD4, EIF1, EIF2AK2, EIF2B1, EIF2B3, EIF2S1, EIF2S2, EIF3A, EIF3B, EIF3D, EIF3E, EIF3F, EIF3G, EIF3H, EIF3I, EIF3K, EIF3L, EIF3M, EIF4A1, EIF4A2, EIF4A3, EIF4B, EIF4E, EIF4G1, EIF4G2, EIF4H, EIF5, EIF5B, EIF6, ELAC2, ELAVL1, ELF1, ELMO1, ELOB, ELOC, EMD, EMG1, EML2, EML3, EML4, ENGASE, ENO1, ENO2, ENOPH1, ENSA, EPB41, EPM2AIP1, EPN1, EPRS1, EPS15, EPS15L1, ERAP1, ERAP2, ERBIN, ERH, ERLIN2, ERO1A, ERP29, ERP44, ESD, ESR1, ESYT1, ETF1, ETFA, ETFB, ETFDH, ETHE1, ETV6, EVL, EWSR1, EXOC2, EXOC5, EXOC7, EXOSC2, EXOSC4, EXOSC6, EXOSC7, EXOSC8, EXOSC9, EZR, F13A1, FABP5, FAHD1, FAHD2A, FAM114A2, FAM120A, FAM50A, FARSA, FARSB, FASN, FBL, FBP1, FCHO1, FCRLA, FCSK, FDXR, FECH, FEN1, FERMT3, FGD2, FGD3, FGFR1OP2, FH, FIP1L1, FIS1, FKBP15, FKBP2, FKBP3, FKBP4, FKBP5, FLAD1, FLI1, FLII, FLNA, FLNB, FLOT1, FLOT2, FMNL1, FN3KRP, FNBP1, FNBP4, FNTA, FOXK1, FOXO1, FOXP1, FTO, FUBP1, FUBP3, FUS, FXN, G3BP1, G3BP2, G6PD, GAA, GABPB1, GAK, GALE, GALK1, GALK2, GALT, GANAB, GAPDH, GAR1, GART, GATAD2A, GATAD2B, GATC, GATD3, GATM, GBE1, GBF1, GBP2, GCA, GCDH, GCFC2, GCLC, GCN1, GDI1, GDI2, GEMIN5, GET3, GFM1, GFUS, GGA1, GGA2, GGACT, GGCT, GID8, GIGYF2, GIT1, GIT2, GLO1, GLOD4, GLRX3, GLS, GLTP, GLYR1, GM2A, GMDS, GMEB1, GMFB, GMFG, GMIP, GMPPA, GMPPB, GMPR2, GMPS, GNA13, GNAI2, GNAI3, GNAO1, GNAS, GNB1, GNB2, GNG2, GNL1, GNL3, GNPDA1, GNS, GOLGA3, GOLPH3, GORASP2, GOT1, GOT2, GPATCH8, GPD1L, GPD2, GPI, GPKOW, GPS1, GPX1, GPX4, GRAP2, GRB2, GRHPR, GRIPAP1, GRK2, GRPEL1, GRSF1, GRWD1, GSN, GSPT1, GSPT2, GSR, GSS, GSTK1, GSTM1, GSTO1, GSTP1, GSTT1, GSTZ1, GTF2A1, GTF2B, GTF2F1, GTF2F2, GTF2I, GTF3C4, GUK1, GZMA, H1-10, H1-2, H1-4, H1-5, H2AC18, H2AC21, H2AX, H2AZ2, H2BC11, H3-7, H3C15, H4C1, H6PD, HACD3, HADH, HADHA, HADHB, HAGH, HARS1, HAT1, HCFC1, HCLS1, HDAC1, HDAC2, HDAC6, HDAC7, HDDC2, HDDC3, HDGF, HDGFL2, HDHD2, HDHD3, HDHD5, HEATR1, HEATR5B, HEBP2, HERC4, HEXA, HEXB, HGS, HIBADH, HIBCH, HIKESHI, HINT1, HINT2, HK1, HLA-A, HLA-B, HLA-C, HLA-DMA, HLA-DMB, HLA-DPA1, HLA-DPB1, HLA-DQA1, HLA-DQB1, HLA-DRA, HLA-DRB1, HLA-DRB5, HMBS, HMGA1, HMGB2, HMGCL, HMGN1, HMGN2, HMGN4, HMOX1, HMOX2, HNRNPA0, HNRNPA2B1, HNRNPA3, HNRNPAB, HNRNPC, HNRNPD, HNRNPDL, HNRNPF, HNRNPH1, HNRNPH2, HNRNPH3, HNRNPK, HNRNPL, HNRNPLL, HNRNPM, HNRNPR, HNRNPU, HNRNPUL1, HP1BP3, HPRT1, HSD17B10, HSD17B12, HSD17B4, HSD17B8, HSDL2, HSP90AA1, HSP90AB1, HSP90B1, HSPA4, HSPA5, HSPA8, HSPA9, HSPB1, HSPBP1, HSPD1, HSPE1, HSPH1, HTATSF1, HTRA2, HTT, HUWE1, HVCN1, HYOU1, IAH1, IARS1, IARS2, IBA57, ICAM3, IDE, IDH1, IDH2, IDH3A, IDH3B, IDH3G, IDNK, IFI16, IFI30, IFI35, IGBP1, IK, IKZF1, IKZF3, IL16, ILF2, ILF3, ILK, IMMT, IMPA1, IMPDH2, INIP, INPP5D, INPP5F, INTS1, INTS13, INTS14, INTS2, INTS3, INTS5, INTS9, IPO11, IPO4, IPO5, IPO7, IPO8, IQGAP1, IRAG2, IRAK4, IRF2, IRF2BP1, IRF3, IRF4, IRF5, IRF8, ISCA2, ISG15, ISG20, ISOC1, ISOC2, IST1, ISY1, ITGAL, ITPA, ITPR1, ITSN2, IVD, JMJD7, KARS1, KCNAB2, KCTD12, KDM1A, KDM3B, KGD4, KHDRBS1, KHSRP, KIF2A, KIF5B, KLC1, KLHL14, KPNA4, KPNB1, KTN1, KYAT1, KYAT3, KYNU, LACTB, LACTB2, LAMP1, LAMP2, LAMTOR1, LAMTOR2, LAMTOR3, LAMTOR5, LANCL1, LANCL2, LAP3, LARP1, LARS1, LAS1L, LASP1, LBR, LCK, LCP1, LDHA, LDHB, LEO1, LETM1, LGALS1, LGALS3, LGALS9, LHPP, LIMD2, LIPA, LMAN2, LMNA, LMNB1, LMNB2, LNPEP, LONP1, LPXN, LRBA, LRCH4, LRPPRC, LRRC47, LRRFIP1, LSM1, LSM14A, LSM2, LSM3, LSM4, LSM5, LSM6, LSM7, LSM8, LSP1, LTA4H, LUC7L2, LUC7L3, LYN, LYPLA1, LYPLA2, LYPLAL1, LYZ, M6PR, MACROH2A1, MAD1L1, MAGOHB, MAN2B1, MANF, MAP1S, MAP2K1, MAP2K2, MAP2K3, MAP2K4, MAP4, MAP4K1, MAPK1, MAPK14, MAPK3, MAPRE1, MAPRE2, MARCKS, MAT2A, MAT2B, MATR3, MAU2, MAVS, MBD2, MBNL1, MCCC1, MCCC2, MCM2, MCM3, MCM4, MCM6, MCM7, MCMBP, MCRIP1, MCTS1, MDH1, MDH2, ME2, MECP2, MED1, MED24, MEF2C, MEMO1, MESD, METAP1, METAP2, METTL3, MFAP1, MFF, MGMT, MGST3, MICAL1, MICOS13, MIER1, MIF, MIOS, MIX23, MLEC, MLYCD, MMAB, MMS19, MNDA, MOGS, MORC3, MPG, MPHOSPH10, MPI, MPO, MPST, MPV17, MRE11, MRGBP, MRI1, MRPL12, MRPL15, MRPL17, MRPL28, MRPL39, MRPL4, MRPL46, MRPL47, MRPL50, MRPL53, MRPS2, MRPS22, MRPS25, MRPS35, MRPS6, MRPS9, MRTO4, MSH2, MSH6, MSI2, MSN, MT-ATP8, MT-CO2, MTA1, MTA2, MTAP, MTDH, MTHFD1, MTOR, MTPN, MTREX, MTX1, MTX2, MVP, MX1, MX2, MYCBP, MYDGF, MYEF2, MYG1, MYH9, MYL12A, MYL12B, MYL6, MYO18A, MYO1G, MYO5A, MZB1, NAA10, NAA15, NAA50, NAAA, NACA, NAE1, NAGK, NAMPT, NANS, NAP1L1, NAP1L4, NAPA, NAPRT, NARS1, NARS2, NASP, NAXE, NBAS, NBN, NCBP1, NCBP2, NCF2, NCK1, NCKAP1L, NCOA5, NCOR1, NDRG1, NDRG3, NDUFA10, NDUFA12, NDUFA13, NDUFA2, NDUFA3, NDUFA5, NDUFA6, NDUFA7, NDUFA8, NDUFA9, NDUFAB1, NDUFAF2, NDUFAF4, NDUFB10, NDUFB3, NDUFB4, NDUFB9, NDUFC2, NDUFS1, NDUFS2, NDUFS3, NDUFS5, NDUFS6, NDUFS8, NDUFV1, NDUFV2, NECAP2, NEDD8, NEK9, NELFB, NELFE, NET1, NFATC1, NFATC2, NFKB1, NFKB2, NFS1, NFYC, NHERF1, NHLRC2, NIF3L1, NIP7, NIPSNAP1, NIPSNAP2, NISCH, NIT1, NIT2, NLE1, NLN, NME1, NME3, NMNAT1, NMT1, NNT, NOL11, NOL6, NOLC1, NONO, NOP10, NOP56, NOP58, NOP9, NOSIP, NPEPPS, NPLOC4, NPM1, NRBP1, NRF1, NSF, NSFL1C, NSMCE3, NSMCE4A, NSUN2, NSUN5, NT5C, NT5C2, NT5C3A, NT5DC1, NTPCR, NUBP2, NUCB1, NUCKS1, NUCLEOLIN, NUDC, NUDCD1, NUDCD2, NUDCD3, NUDT16L1, NUDT21, NUDT5, NUMA1, NUP107, NUP133, NUP153, NUP155, NUP160, NUP188, NUP205, NUP210, NUP214, NUP35, NUP37, NUP43, NUP50, NUP54, NUP58, NUP62, NUP85, NUP88, NUP93, NUP98, NUTF2, OAS2, OCIAD1, OGA, OGDH, OGFR, OGT, OLA1, OPA1, ORC2, OSBP, OSBPL10, OSBPL9, OSGEP, OSTF1, OTUB1, OXCT1, OXSM, OXSR1, P4HB, PA2G4, PAAF1, PABPC1, PABPN1, PACS1, PACSIN2, PAF1, PAFAH1B1, PAFAH1B2, PAFAH1B3, PAICS, PAK2, PALM2AKAP2, PANK2, PANK4, PAPSS1, PARK7, PARN, PARP1, PARP10, PARP14, PARP4, PARVG, PAX5, PAXX, PBDC1, PCBP1, PCBP2, PCCA, PCCB, PCIF1, PCK2, PCMT1, PCNA, PCNP, PCYOX1, PCYT1A, PCYT2, PDAP1, PDCD10, PDCD4, PDCD5, PDCD6, PDCD6IP, PDCL3, PDE12, PDHA1, PDHB, PDHX, PDIA3, PDIA4, PDIA6, PDK3, PDLIM1, PDLIM2, PDP1, PDPR, PDS5A, PDS5B, PDXK, PEA15, PEBP1, PEF1, PELP1, PEPD, PES1, PFAS, PFDN1, PFDN2, PFDN5, PFDN6, PFKL, PFKM, PFKP, PFN1, PGAM1, PGD, PGK1, PGLS, PGM1, PGM2, PHB1, PHB2, PHC3, PHF5A, PHPT1, PHYKPL, PICALM, PIK3AP1, PIK3C3, PIK3CD, PIK3R1, PIK3R4, PIN1, PIP4K2A, PIP4K2C, PITHD1, PITPNB, PITRM1, PKM, PKN1, PLAA, PLBD1, PLCG2, PLEC, PLEK, PLEKHA2, PLEKHF2, PLIN3, PLPBP, PLRG1, PML, PMM2, PMPCA, PMPCB, PNKP, PNN, PNP, PNPO, PNPT1, POFUT1, POGLUT3, POGZ, POLDIP2, POLDIP3, POLR2A, POLR2B, POLR2C, POLR2D, POLR2E, POLR2G, POLR2H, POLR2I, POLR2L, POU2F1, PPA1, PPA2, PPCS, PPHLN1, PPIA, PPIB, PPIH, PPIL1, PPIL2, PPIL3, PPIL4, PPM1F, PPM1G, PPP1CA, PPP1CB, PPP1CC, PPP1R10, PPP1R12A, PPP1R14B, PPP1R18, PPP1R7, PPP1R8, PPP2R1A, PPP2R2A, PPP2R5C, PPP3CA, PPP3CC, PPP3R1, PPP4R3A, PPP6C, PPP6R1, PPP6R3, PPTC7, PPWD1, PQBP1, PRAG1, PRCP, PRDX1, PRDX2, PRDX3, PRDX4, PRDX5, PRDX6, PREP, PREX1, PRKAA1, PRKAG1, PRKAR1A, PRKAR2A, PRKCB, PRKCSH, PRKDC, PRKRA, PRMT1, PRMT5, PRP4K, PRPF19, PRPF31, PRPF38A, PRPF38B, PRPF39, PRPF4, PRPF40A, PRPF6, PRPF8, PRPS1, PRPS2, PRPSAP2, PRRC1, PSAP, PSIP1, PSMA1, PSMA2, PSMA3, PSMA4, PSMA5, PSMA6, PSMA7, PSMB1, PSMB10, PSMB2, PSMB3, PSMB4, PSMB6, PSMB7, PSMB9, PSMC1, PSMC2, PSMC3, PSMC4, PSMC5, PSMC6, PSMD1, PSMD10, PSMD11, PSMD12, PSMD13, PSMD14, PSMD2, PSMD3, PSMD4, PSMD5, PSMD6, PSMD7, PSMD8, PSMD9, PSME1, PSME2, PSME3, PSMF1, PSPC1, PTBP1, PTBP3, PTCD3, PTER, PTGES2, PTGES3, PTGR2, PTK2B, PTMA, PTMS, PTPA, PTPN1, PTPN11, PTPN12, PTPN2, PTPN23, PTPN6, PTPRC, PTRHD1, PUDP, PUF60, PURA, PUS1, PWP1, PXN, PYCARD, PYCR3, PYGB, PYM1, QDPR, QKI, QNG1, QRICH1, QTRT1, RAB10, RAB14, RAB1A, RAB1B, RAB21, RAB2A, RAB3GAP1, RAB3GAP2, RAB4B, RAB5C, RAB7A, RAB8B, RABEP1, RABEP2, RABGAP1L, RABL3, RABL6, RAC2, RACK1, RAD21, RAD23A, RAD23B, RAD50, RAE1, RALGPS2, RALY, RAN, RANBP1, RANBP10, RANBP2, RANBP3, RANGAP1, RAP1GDS1, RARS1, RASA1, RASGRP2, RASSF2, RAVER1, RBBP4, RBBP5, RBBP7, RBM10, RBM12, RBM12B, RBM14, RBM15, RBM17, RBM19, RBM22, RBM25, RBM26, RBM3, RBM39, RBM4, RBM42, RBM5, RBM7, RBM8A, RBMX, RCC1, RCC2, RCN2, RCOR3, RCSD1, RDH13, RDH14, RECQL, REL, RELA, RFC2, RFC4, RFC5, RGS10, RIC8A, RIGI, RIN3, RING1, RIPOR2, RMDN1, RNASEH2A, RNASEH2C, RNASET2, RNF113A, RNF2, RNF213, RNF40, RNH1, RNMT, RNPEP, RNPS1, RO60, ROCK1, RPA1, RPA2, RPA3, RPAP3, RPE, RPIA, RPL10, RPL10A, RPL11, RPL12, RPL13, RPL14, RPL15, RPL18, RPL18A, RPL19, RPL21, RPL22, RPL23A, RPL27A, RPL28, RPL3, RPL30, RPL31, RPL32, RPL34, RPL35A, RPL37, RPL38, RPL4, RPL5, RPL6, RPL7, RPL7A, RPL9, RPLP0, RPLP1, RPLP2, RPN1, RPN2, RPP30, RPRD1B, RPRD2, RPS10, RPS11, RPS12, RPS13, RPS14, RPS15, RPS15A, RPS16, RPS17, RPS18, RPS19, RPS2, RPS20, RPS21, RPS23, RPS24, RPS25, RPS27A, RPS27L, RPS28, RPS29, RPS3, RPS3A, RPS4X, RPS5, RPS6, RPS6KA1, RPS6KA3, RPS7, RPS8, RPS9, RPSA, RPUSD2, RRAGC, RRAS2, RRBP1, RRM2B, RRS1, RSF1, RSL1D1, RSRC2, RSU1, RTCA, RTCB, RTF1, RTN4IP1, RTRAF, RUFY1, RUNX3, RUVBL1, RUVBL2, S100A10, S100A11, S100A4, S100A6, S100A8, SACM1L, SAE1, SAFB, SAFB2, SAMHD1, SAMM50, SAP18, SAP30BP, SAR1A, SARNP, SARS2, SART1, SART3, SASH3, SCAF4, SCAF8, SCFD1, SCFD2, SCLY, SCO1, SCP2, SCRIB, SCRN1, SCRN2, SDF2L1, SDHA, SDHB, SDR39U1, SEC13, SEC16A, SEC22B, SEC23A, SEC23B, SEC23IP, SEC24A, SEC24B, SEC24C, SEC31A, SEC61A1, SEC61B, SEH1L, SEPHS1, SEPHS2, SERBP1, SERPINB1, SERPINB2, SERPINB6, SERPINB8, SERPINB9, SERPINH1, SETDB1, SF1, SF3A1, SF3A2, SF3A3, SF3B1, SF3B2, SF3B3, SF3B4, SF3B5, SF3B6, SFPQ, SFXN1, SFXN3, SGTA, SH3BGRL, SH3BGRL3, SH3BP1, SH3GL1, SH3GLB1, SH3GLB2, SH3KBP1, SHMT2, SHOC2, SIN3A, SIPA1, SKIC2, SKIC3, SKIC8, SKP1, SLC12A6, SLC25A1, SLC25A11, SLC25A12, SLC25A24, SLC25A3, SLC25A5, SLC25A6, SLFN5, SLIRP, SLTM, SMAP2, SMARCA2, SMARCA5, SMARCB1, SMARCC1, SMARCC2, SMARCE1, SMC1A, SMC3, SMC6, SMCHD1, SMNDC1, SMS, SMU1, SNAPIN, SND1, SNRNP200, SNRNP40, SNRNP70, SNRPA, SNRPA1, SNRPB2, SNRPD1, SNRPD2, SNRPD3, SNRPE, SNRPF, SNU13, SNW1, SNX1, SNX18, SNX2, SNX3, SNX5, SNX6, SNX8, SNX9, SOD1, SOD2, SON, SORD, SP100, SP140, SPAG7, SPAG9, SPCS3, SPEN, SPN, SPRYD4, SPTAN1, SPTBN1, SPTBN2, SQOR, SQSTM1, SRI, SRM, SRP14, SRP54, SRP68, SRP72, SRPK2, SRRM1, SRRM2, SRRT, SRSF1, SRSF10, SRSF11, SRSF2, SRSF3, SRSF4, SRSF5, SRSF6, SRSF7, SRSF9, SSB, SSBP1, SSR1, SSR4, SSRP1, SSU72, STAG2, STAM, STAMBP, STAP1, STAT1, STAT3, STAT5B, STAT6, STIM1, STIP1, STK10, STK24, STK26, STK4, STMN1, STOML2, STRAP, STRBP, STRN, STUB1, STX12, STX7, STXBP2, SUB1, SUCLA2, SUCLG1, SUCLG2, SUGP1, SUGT1, SUMF2, SUMO1, SUN2, SUPT16H, SUPT5H, SUPT6H, SWAP70, SYK, SYMPK, SYNCRIP, SYNE1, SYNE2, SYNE3, SYPL1, TAF15, TAF5, TAF6, TAGLN2, TALDO1, TAP1, TAPBP, TARS1, TARS2, TASOR, TATDN1, TBC1D1, TBC1D15, TBC1D17, TBC1D22A, TBC1D5, TBCA, TBCB, TBCE, TBK1, TBL1XR1, TBL3, TCEA1, TCERG1, TCL1A, TCOF1, TCP1, TERF2IP, TES, TFAM, TFG, TFIP11, TFRC, THAP11, THOC1, THOC2, THOC3, THOC5, THOC6, THOC7, THOP1, THRAP3, THUMPD1, THYN1, TIA1, TIAL1, TIMCC, TIMM13, TIMM44, TIMM50, TIMM8A, TIMM9, TIPRL, TKT, TLE3, TLN1, TMA16, TMED10, TMED2, TMED8, TMED9, TMEM43, TMOD3, TMPO, TMSB10, TMSB4X, TMT1A, TMX1, TNFAIP8, TNPO1, TNPO2, TNPO3, TOLLIP, TOM1, TOMM20, TOMM22, TOMM70, TOP1, TOP2B, TOR1AIP1, TP53BP1, TP53I3, TP53RK, TPD52, TPD52L2, TPI1, TPM3, TPM4, TPP1, TPP2, TPR, TPRKB, TPT1, TRA2A, TRA2B, TRAF1, TRAF3IP3, TRAP1, TRAPPC10, TRAPPC3, TRAPPC9, TRIM22, TRIM28, TRIM33, TRIR, TRMT10C, TRMT112, TRMT6, TRMT61A, TRNT1, TRRAP, TSFM, TSG101, TSLIG3B, TSN, TSTD1, TTC1, TTLL12, TUBA1A, TUBA1B, TUBA4A, TUBB, TUBB2A, TUBB4A, TUBB4B, TUBB6, TUBGCP3, TUFM, TWF2, TXN, TXNDC12, TXNDC17, TXNDC5, TXNL1, TXNL4A, TXNRD1, TXNRD2, TYMP, U2AF1, U2AF2, U2SURP, UAP1L1, UBA1, UBA2, UBA3, UBA5, UBA6, UBA7, UBAP2L, UBASH3B, UBE2G1, UBE2I, UBE2K, UBE2L3, UBE2M, UBE2N, UBE2V2, UBE2Z, UBE3A, UBLCP1, UBQLN1, UBQLN2, UBQLN4, UBR4, UBR5, UBTF, UBXN1, UBXN7, UCHL3, UCHL5, UFC1, UFD1, UFL1, UFM1, UGDH, UGGT1, UHRF2, UMPS, UNC45A, UPF1, UQCR10, UQCRB, UQCRC1, UQCRC2, UQCRQ, UROD, USO1, USP10, USP11, USP14, USP15, USP24, USP39, USP4, USP47, USP5, USP7, USP9X, UTP4, UTRN, VAC14, VAMP2, VAMP8, VAPA, VAPB, VARS1, VASP, VAT1, VAV2, VBP1, VCL, VCP, VDAC1, VDAC2, VDAC3, VIM, VIRMA, VPS11, VPS13C, VPS18, VPS25, VPS26A, VPS29, VPS33A, VPS35, VPS35L, VPS45, VPS4A, VPS4B, VRK1, VTA1, VWA8, WAPL, WARS1, WAS, WASF2, WASHC3, WASHC4, WASHC5, WBP11, WBP2, WDFY1, WDFY4, WDR1, WDR12, WDR18, WDR33, WDR36, WDR43, WDR44, WDR5, WDR74, WDR75, WDR77, WDR81, WDR82, WDR91, WIPF1, WRNIP1, WTAP, XAB2, XPNPEP1, XPO1, XPO4, XPO5, XPO7, XPOT, XRCC1, XRCC5, XRCC6, XRN2, YARS1, YARS2, YBX1, YBX3, YEATS4, YLPM1, YTHDC1, YTHDF2, YWHAB, YWHAE, YWHAG, YWHAH, YWHAQ, YWHAZ, YY1, ZAP70, ZC3H11A, ZC3H14, ZC3H18, ZC3H4, ZC3HAV1, ZCCHC8, ZHX2, ZMYND8, ZNF207, ZRANB2, ZYX
Column: BLOOD_BLD-2022-017839-mmc2.xlsx-ODNvsODN_FL3_volcano-Gene_Name
Caption: Supplemental Table 2

Paper: PMC10646824 (part 5 of 5)
